Source: Rummagene, which extracts columns of genes from supplementary tables. Genes are given as human symbols even where the study used another organism, and not in the table's order.

Genes (14): ITGB3, ITGB1, PECAM1, THBS1, CD40LG, CD63, VWF, VTN, GP9, CD36, CXCR4, CD9, CD59, F11R
Column: fcvm-05-00036.nxml--Cluster_of_differentiation_CD_or_abbreviation
Caption: many properties of their parent cells, such as the presence of surface specific antigens (**Table 1**)  Surface markers found on platelet EVCD9CD29CD31CD36CD42aCD42bCD63CD59CD61CD154CD184PAR-1CD321TSP-1VNVWF

Paper: PMC5897433
